Paper: PMC7331686
Gene lists read by software from the paper's tables and supplementary files (Rummagene). Names were converted to human gene symbols, whatever the organism studied; row order is not kept.

Column: 41598_2020_67780_MOESM3_ESM.xlsx-Autophagy_PPI_-_Figure_4-Target_name
Caption: and 2 are specific to ULK1 and ULK2, respectively (Fig. 4 and Supplementary Table **S2**)  Supplementary Table S2
Genes (15): AMBRA1 ATG101 ATG13 ATG14 ATG4B BECN1 GABARAP GABARAPL1 GABARAPL2 MAP1LC3B MAP1LC3C RB1CC1 ULK1 ULK2 WIPI2

Column: 41598_2020_67780_MOESM3_ESM.xlsx-Non-autophagy_PPI_-_Figure_5-Source_name
Caption: and 2 are specific to ULK1 and ULK2, respectively (Fig. 4 and Supplementary Table **S2**)  Supplementary Table S2
Genes (31): CDC37 CREB1 DIXDC1 FLNA G3BP1 IRF1 KAT5 KIF11 MTOR NASP OBSL1 PLK1 PPP1CA PPP2R1B PPP5C PRKAA1 PRKAA2 PRKAB1 PRKAB2 PRKACA PRKAG1 PRKAG2 RPTOR SMCR8 SNW1 TRAF6 ULK1 ULK2 USP10 YWHAE YWHAH

Column: 41598_2020_67780_MOESM3_ESM.xlsx-Non-autophagy_PPI_-_Figure_5-Target_name
Caption: and 2 are specific to ULK1 and ULK2, respectively (Fig. 4 and Supplementary Table **S2**)  Supplementary Table S2
Genes (29): CDC37 DENND3 DYNLL1 EEF1B2 HK1 LUC7L2 MAPK3 MTA2 MTOR NASP POLA2 PRKAA1 PRKAA2 PRKAB1 PRKAB2 PRKAG1 PRKAG2 PRKAG3 RPTOR SDCBP SEC16A SEC23A SETDB1 STING1 SYNGAP1 ULK1 ULK2 USP10 ZNF32

Column: 41598_2020_67780_MOESM3_ESM.xlsx-Non-autophagy_TFTG_-_Figure_8-Source_name
Caption: and 2 are specific to ULK1 and ULK2, respectively (Fig. 4 and Supplementary Table **S2**)  Supplementary Table S2
Genes (19): ATF4 CEBPA CTCF E2F1 E2F4 EGR1 ESR1 ETS1 FOXA1 FOXP1 GATA3 HIF1A SMARCA4 STAT1 TAL1 TP53 TP63 TRIM28 ZKSCAN3
